Gene lists read by software from the paper's tables and supplementary files (Rummagene). Names were converted to human gene symbols, whatever the organism studied; row order is not kept.

Genes (14): MED13L, MDH1, NDUFV3, CCNC, MFN1, SIRT1, A4GALT, TFB1M, SDHB, MFN2, GAPDH, MED13, HSPA9, OPA1
Column: mmc1.pdf-1-Gene; mmc2.pdf-9-Gene

Paper: PMC13629333
